Gene lists read by software from the paper's tables and supplementary files (Rummagene). Names were converted to human gene symbols, whatever the organism studied; row order is not kept.

Genes (7): ALK, BRAF, EGFR, ERBB2, MET, RET, ROS1
Column: jptm-2021-03-23.nxml--Gene
Caption: or fusions, all have targeted drugs approved by the MFDS or FDA in NSCLC (**Table 2**)  Targetable genetic alterations in non-small cell lung cancer patientsEGFRALKROS1BRAFNTRKMETRETHER2TMB

Paper: PMC8141968
